Gene lists read by software from the paper's tables and supplementary files (Rummagene). Names were converted to human gene symbols, whatever the organism studied; row order is not kept.

Genes (60): AFAP1L2 AJUBA APPL2 AURKB BARD1 BIRC5 BUB1 CCN1 CCNA2 CCNB1 CCNB2 CCND2 CCNE2 CDCA8 CDK1 CDK15 CENPE CENPF CENPK CEP55 CEP78 CLIC1 CLSPN DAPK3 DLGAP5 DYNLT3 EMP1 FOXM1 GAB1 GINS2 HMGA1 IQGAP3 KIF22 LIG1 MCM2 MCM4 MCM7 MELK MKI67 MYBL2 NCAPH ORC6 PBK PCLAF PKMYT1 PLK1 PLK4 PRR11 RAD51 RNASEH2A SACK1D SKA3 SPC25 TCF19 TPX2 TUBA1B TUBA1C TYMS UBE2C WEE1
Column: 42003_2024_6492_MOESM3_ESM.xlsx-Figure_4d-Unnamed_0

Paper: PMC11239864
